Paper: PMC6775510
Gene lists read by software from the paper's tables and supplementary files (Rummagene). Names were converted to human gene symbols, whatever the organism studied; row order is not kept.

Column: jcav10p4954.nxml--Protein
Caption: Quantitation of Nav α and β subunits and MRPL**1**  Primers used in PCR determining expression of Nav subunits in endometrial cancerSCN1ASCN2ASCN3ASCN4ASCN5ASCN8ASCN9ASCN10ASCN11ASCN1BSCN2BSCN3BSCN4BMRPL19
Genes (9): SCN5A, MRPL19, SCN8A, SCN10A, SCN9A, SCN3A, SCN2A, SCN1A, SCN4A

Column: jcav10p4954.nxml--Gene
Genes (14): SCN3B, SCN4A, SCN1A, SCN4B, SCN2A, SCN3A, SCN10A, MRPL19, SCN9A, SCN1B, SCN8A, SCN11A, SCN5A, SCN2B
